Paper: PMC9860018
Gene lists read by software from the paper's tables and supplementary files (Rummagene). Names were converted to human gene symbols, whatever the organism studied; row order is not kept.

Column: 41598_2022_26789_MOESM2_ESM.docx-4-Other_molecules
Caption: liver, lung, and ovary cancers and reduced transcript levels in kidney cancer. (Supplementary Table **S1**)  Supplementary Information 2
Genes (10): DIP2B CCNT1 RAB5B BAZ2A LARP4 SP1 DAZAP2 ATF1 ZNF641 DDX23
